Source: Rummagene, which extracts columns of genes from supplementary tables. Genes are given as human symbols even where the study used another organism, and not in the table's order.

Genes (19): OSM, HBG2, CXCL6, CRISPLD1, CCL18, SAA2, IBSP, CTSG, IL1A, FABP4, EPHA3, MARCO, ENTPD3, HLA-DRB5, MMP3, OMD, CSF2, COXFA4L3, DEFA4
Column: BJR-11-843.nxml--Gene_symbol
Caption: downregulated genes (Figure 4c). The top ten upregulated and downregulated genes are shown in **Table II**  The top ten differentially expressed genes between acute and chronic periprosthetic joint infectionsHLA-DRB5CSF2SAA2MMP3IL1AOSMCCL18CXCL6MARCOC15orf48HBG2IBSPDEFA4FABP4CTDCATGEPHA3OMDENTPD3CRISPLD1

Paper: PMC9792874
